Paper: PMC9243181
Source: Rummagene, which extracts columns of genes from supplementary tables. Genes are given as human symbols even where the study used another organism, and not in the table's order.

Column: mmc2.xlsx-Increased_TE-Genes
Caption: Supplemental Table S1
Genes (53): AATF ASF1B BCAP29 CBS CD99 CHCHD10 CORO7-PAM16 CSF2RA CTTN CUTA DDT ECH1 EIF3K FLII GFUS HLA-B HNRNPH1 HNRNPL HSF1 HYOU1 IBTK IPO4 LPCAT1 LSM14A MCTS1 METTL9 MIF MTCH2 NAPRT NDUFS3 NEDD8 NEDD8-MDP1 NMRAL1 NPIPB9 PAM16 PFDN6 PHLDA2 PLCXD1 PRPF31 PRPF8 PRRC2A PSMB3 PSMC4 RBFOX2 RPS25 SPC25 SQSTM1 SULT1A4 TAF15 UQCRC2 VARS1 YWHAE ZNF595

Column: mmc2.xlsx-Decreased_TE-Genes
Caption: Supplemental Table S1
Genes (30): ASF1B BCAP29 CBS CD99 CHCHD10 CORO7-PAM16 CUTA DDT ECH1 FLII GFUS HSF1 IPO4 LPCAT1 MCTS1 METTL9 MIF MTCH2 NPIPB9 PAM16 PFDN6 PHLDA2 PLCXD1 PRPF8 PRRC2A PSMC4 RBFOX2 SQSTM1 SULT1A4 UQCRC2
